Paper: PMC11070997
Source: Rummagene, which extracts columns of genes from supplementary tables. Genes are given as human symbols even where the study used another organism, and not in the table's order.

Column: cdt-14-02-294.nxml-Table_1-Gene
Genes (17): DES, TNNI3, TNNT2, MYL2, LAMP2, TTR, PTPN11, PRKAG2, TPM1, TNNC1, FLNC, ACTC1, MYH7, GLA, MYL3, PLN, MYBPC3

Column: cdt-14-02-294-supplementary.pdf-2-Unnamed_0
Genes (13): GLA, TNNI3, TTR, PTPN11, PRKAG2, TNNT2, MYL2, LAMP2, MYL3, MYBPC3, TPM1, TNNC1, DES
